Paper: PMC12069893
Gene lists read by software from the paper's tables and supplementary files (Rummagene). Names were converted to human gene symbols, whatever the organism studied; row order is not kept.

Column: mmc1.pdf-0-Antibody; mmc3.pdf-6-Antibody
Genes (12): VSX2 RLBP1 GNAT2 RP1 RCVRN OTX2 GFAP PRPH2 SOX2 NANOG SNCG SAG

Column: mmc1.pdf-1-Gene; mmc3.pdf-7-Gene
Genes (52): PMEL PDE6C FZD5 POU4F2 VSX1 OTX2 SNCG RORB CRX LHX9 PCP2 SFRP2 VSX2 NR2E3 SLC1A3 BEST1 NRN1 HES6 PDE6G ONECUT2 CNGA3 IMPG1 DKK3 RXRG CA10 MITF SAG NR2F2 GAD2 PROX1 GNG13 PRKCA CRB1 HES5 HES1 PDE6A ZIC1 SOX2 NRL PRDM1 GNAT2 GFAP GAP43 PDE6B GNGT1 IMPG2 KLF7 RPE65 ONECUT1 CA2 FABP7 ROM1

Column: mmc1.pdf-2-Probe; mmc3.pdf-8-Probe
Genes (5): RHO CNGB3 GAPDH GNAT2 SAG
